Paper: PMC6075738 (part 9 of 18)
Gene lists read by software from the paper's tables and supplementary files (Rummagene). Names were converted to human gene symbols, whatever the organism studied; row order is not kept.

Column: NIHMS977848-supplement-6.xlsx-PureEmbryonal_to_NonSemOREmbry-Unnamed_22; NIHMS977848-supplement-6.xlsx-PureEmbryonal_to_NonSemOREmbry-Unnamed_368
Caption: we defined a ranked series of miRNAs that distinguish seminoma, EC, and other NSGCTs (**Table S5**)
Genes (1181): A4GALT AARS2 AASS ABCB8 ABCG2 ABHD12B ACBD7 ACER2 ACHE ACOT4 ACOT7 ACOT8 ACOXL ACP3 ACSBG2 ACSL6 ACTL8 ADAD2 ADD2 ADGRG2 ADORA2A ADORA2B ADRA2C ADTRP AEN AFG1L AGL AHCYL2 AIRE AK4 AKAP1 AKIRIN1 ALDOA ALDOC ALG6 ALOX12 ALPG ALPL ALPP ALYREF AMZ1 ANK1 ANKRD2 ANKRD24 ANKRD35 ANKRD55 AP1S1 AP2B1 APOBEC3D APOBEC3F APOBEC3G AQP9 ARFGEF1 ARGFX ARHGAP8 ARHGDIG ARHGEF16 ARPC1B ARRB1 ARRDC2 ARSL ARX ASH2L ASIC3 ASNS ASPHD1 ASRGL1 ATAD3A ATAD3B ATAD3C ATG3 ATG5 ATG9B ATIC ATP12A ATP5MC1 ATP5MF ATP5PD ATP6V0A4 ATP6V0B ATXN7L1 AURKAIP1 AVP B3GNT7 B4GALNT2 BARX1 BATF3 BBC3 BCAT1 BCL2A1 BDNF BEND3 BEND4 BFSP2 BHLHE23 BHMT BHMT2 BIK BNIP3 BOLA2 BOP1 BRCA1 BRDT BRIX1 BRWD3 BSG BSND BTBD18 BTLA BUD23 C10orf95 C12orf60 C1QBP C2CD4C C2CD5 C5orf47 C5orf58 C7orf57 C9orf40 C9orf43 C9orf85 CABYR CACNA1B CALR3 CAMKV CAMP CARD11 CARMIL2 CASQ1 CATSPER3 CATSPERG CATSPERT CATSPERZ CBFA2T2 CBR3 CBS CCDC172 CCDC62 CCDC63 CCL24 CCL26 CCL8 CCNA1 CCNB1 CCNP CCPG1 CCR8 CCT3 CCT5 CD1D CD300LB CD320 CD9 CDA CDC25A CDC6 CDCA7L CDHR1 CDK5 CDK7 CDKL4 CDT1 CEACAM1 CEBPZ CENPA CENPP CETN3 CFAP251 CFAP95 CGAS CHAC1 CHCHD2 CHCHD3 CHCHD4 CHEK2 CHI3L2 CHRM5 CHRNB3 CHRNB4 CHRNE CHST12 CHST4 CHST7 CHST8 CKMT1A CKMT1B CKS1B CKS2 CLC CLCN1 CLEC12B CLEC2L CLEC4G CLEC7A CLEC9A CLPB CMSS1 CNIH4 CNR2 COA7 COL20A1 COX4I1 COX5A COX5B COX6A1 COX6C COX7A1 COX7A2 COX7B COX7C COX8C CPNE7 CPNE9 CR1L CRHR1 CRIP1 CRYBA4 CRYBB1 CRYGB CSF2RA CSH1 CSH2 CTH CTPS1 CTRL CYCS CYP2B6 CYP2S1 DCAF12L1 DCAF4 DCPH1 DCTN5 DCXR DDIT3 DDT DDX25 DDX31 DDX39A DDX4 DDX43 DENND3 DEPTOR DESI1 DFFA DHX37 DIAPH2 DLG3 DLGAP3 DLGAP5 DLL3 DMRTB1 DNAAF11 DNAJA4 DNAJB6 DNAJC15 DNAJC2 DNAJC25 DNAJC5G DND1 DNMT3B DNMT3L DNTT DOC2A DOCK6 DPF1 DPH6 DPPA2 DPPA3 DPPA4 DPPA5 DRAXIN DSCC1 DUSP16 DUSP5 DYSF EBNA1BP2 EBPL ECE2 ECPAS EFCAB10 EFR3B EGR4 EID3 EIF3B EIF3C EIF3K EIF4A1 EIF5A ELOC ELOVL3 EMC6 EMG1 EN1 ENO1 ENPP1 EPHA8 EPHB4 EPHX3 EPPK1 ERCC6L ERICH5 ERRFI1 ESCO1 ESRP1 ESRRB ESX1 ETV4 EVPLL EXD1 EXOSC5 F11R F12 F2RL1 FABP5 FADS3 FAF1 FAM131B FAM133A FAM151A FAM162B FAM228A FAM9C FASTKD4 FBP1 FBXO36 FCER2 FCGBP FCHO1 FDXR FGD4 FGF19 FGF4 FGFR4 FIBCD1 FKBP4 FKBP6 FLAD1 FLVCR1 FNDC11 FOSL1 FOXB2 FOXD3 FOXE3 FOXH1 FOXR1 FPR2 FRAT1 FRAT2 FTHL17 FXN FXYD4 FXYD5 G6PC3 GABARAPL1 GABRB3 GABRQ GAD2 GADD45GIP1 GAL GALNT6 GALR2 GARIN1B GARIN5A GAS7 GBX2 GCAT GCGR GCH1 GCM1 GCNA GCNT2 GDF3 GDPD2 GEMIN6 GFPT1 GFRA3 GH1 GINS3 GIP GJA10 GJB7 GK GK3 GLB1L3 GLDC GLS2 GLUD1 GNL2 GNPTAB GP5 GPR160 GPR19 GPR3 GPRC5A GPRC6A GPX2 GRB7 GRIP2 GRK3 GRM4 GRPEL1 GSG1 GTPBP8 GTSF1 GUCA1A H2AC16 H2AC17 H2BC11 H2BC12 H2BC18 H3C4 H3C8 H4C8 HAP1 HBA2 HCAR1 HCCS HCN2 HDGFL1 HELLS HENMT1 HERC5 HES2 HESX1 HHLA1 HK1 HMGA1 HMGB3 HMX1 HNRNPAB HORMAD1 HPDL HPRT1 HRK HSBP1L1 HSF5 HSPA4 HSPA9 HSPE1 HTR1D HTR3A HUS1 HUS1B HYAL4 HYKK HYOU1 HYPK ICOSLG IFITM1 IFITM3 IFRD1 IL12B IL13RA2 IL15 IL23A IL32 IL6 IL6R ILRUN IMPA2 INA INPP5D INTS8 IQGAP2 IQSEC2 IRX4 ISCA1 ISM2 ISOC2 ITGAX JADE2 JARID2 JPT1 KASH5 KAT7 KATNB1 KBTBD8 KCNA7 KCNC4 KCNG2 KCNG3 KCNK13 KCNK4 KDM7A KGD4 KHDC1L KHDC3L KIF17 KLF17 KLF4 KLHL35 KLK13 KLK2 KLK8 KLRG2 KNG1 KPNA2 KRT18 KTI12 L1TD1 LARGE2 LARP1B LCP1 LDHA LDHB LDHD LDLRAP1 LHFPL4 LHX3 LILRA3 LILRA5 LILRB2 LILRB3 LIM2 LIN28B LOXHD1 LPCAT4 LRP4 LRPPRC LRRC34 LRRC47 LRRC56 LRRC59 LRRC69 LRRIQ4 LRWD1 LSM12 LSMEM2 LURAP1 LUZP4 LY6K LYAR LYPD5 M1AP MAD2L2 MAFA MAGOH MAN1C1 MANEAL MAP3K15 MAP4K1 MATK MBD3L2 MCM4 MCUB MDH2 MED15 MEIOB MELTF MFSD2A MFSD2B MICB MIF MIIP MKRN1 MLKL MLN MLNR MMP24 MNMIP1 MOG MOSPD1 MPV17L2 MRM1 MRPL12 MRPL15 MRPL16 MRPL18 MRPL20 MRPL37 MRPL39 MRPL41 MRPL58 MRPS12 MRPS15 MRPS17 MRPS23 MRPS24 MRPS30 MRPS5 MRS2 MRTO4 MSH2 MSH6 MSTO1 MT1A MT1E MT1F MT1G MT1H MT1M MT1X MT2A MTFR1 MTFR2 MTHFD1 MTHFD2 MTIF2 MTM1 MTOR MUC4 MYBBP1A MYBL2 MYCN MYH13 MYH7B MYO1G N4BP3 NAA11 NACAD NACC1 NANOG NANOGNB NANS NASP NAT16 NATD1 NCEH1 NDUFA12 NDUFA6 NDUFA8 NDUFAB1 NDUFAF4 NDUFB9 NDUFS5 NDUFS6 NDUFV2 NEFH NF2 NFE2 NFE2L3 NFKB2 NGB NGEF NHP2 NINJ2 NIT2 NLRP10 NLRP11 NLRP12 NLRP2 NLRP4 NLRP7 NME1 NME2 NMI NMRK2 NOBOX NOC2L NOC4L NOCT NODAL NOL7 NOP16 NOP2 NOP56 NOP58 NOPCHAP1 NOS1 NPAS1 NPM1 NPTX2 NR4A3 NR5A1 NR5A2 NRIP3 NRN1L NRROS NSMAF NSUN5 NTMT1 NUDC NUDT1 NUDT15 NUTM1 NUTM2F NUTM2G NYX OAT OAZ3 OBP2B OGDHL OIP5 OLAH OOEP OR1E1 OR2B6 OR3A3 ORAI1 ORC1 OTOA OTUD1 OTUD6A OXT PABPC1L2B PAGE2B PAPOLB PARN PARP1 PBX4 PCDHA13 PCED1B PCSK1 PCSK5 PDCD2L PDCL2 PDCL3 PDE1B PDE6G PDGFA PDPN PFDN4 PFKP PFN1 PGAM1 PGAM4 PGD PGK1 PGM2 PHB1 PHC1 PHKA1 PHLDA2 PHLDA3 PHOSPHO1 PIF1 PIM2 PINX1 PIPOX PITPNC1 PITPNM2 PIWIL1 PIWIL3 PKD1L1 PKD1L2 PLA2G10 PLA2G4F PLAC8L1 PLAU PLBD1 PLEKHA8 PLK3 PLK5 PLLP PMAIP1 PNLDC1 PNP PNPLA5 POLR2F POLR3G POLR3K POMC POP7 POU3F1 POU5F1 POU5F1B PPA1 PPARGC1B PPIA PPIH PPM1N PPP1R14A PPP1R2C PQBP1 PRAMEF1 PRAMEF11 PRAMEF12 PRAMEF2 PRAMEF20 PRAMEF4 PRAMEF6 PRAMEF8 PRB3 PRDM13 PRDM14 PRDM7 PRDM9 PRDX1 PRELID1 PRKACG PRKCG PROCR PRODH PRPS2 PRPSAP1 PRR13 PRR19 PRR35 PRSS21 PRSS41 PRUNE2 PSAT1 PSEN2 PSMA5 PSMB2 PSMB3 PSMB6 PSMC4 PSMD12 PSORS1C2 PSTK PTCH2 PTCRA PTDSS2 PTPN12 PTPN2 PTPRN PTPRR PTRH2 PUM3 PUS1 PYGB PYGL PYY QRICH2 RAB15 RAB19 RAB3B RAD21L1 RAD51 RAD54L RANBP1 RAP1GAP2 RASD1 RASGEF1A RASGRF2 RASGRP2 RASGRP4 RASL10A RASL11A RBM15 RBM28 RBMXL2 RBPJ RBPMS RBPMS2 RCC1 RCC2 RELL2 RENBP RESF1 RGCC RGS10 RHEBL1 RHOXF1 RIDA RMND1 RMND5B RNASE10 RNASEH1 RND2 RNF125 RNF138 RNF17 RNF19B RNF44 RPF2 RPGRIP1 RPL10L RPL12 RPL26L1 RPL36A RPL38 RPL3L RPL8 RPP25 RPP40 RPS14 RPSA RRAD RRAS2 RRM2B RRP12 RRS1 RSKR RTBDN RTP3 RYR1 S100P SAT1 SCN4A SCNN1A SDHB SDS SEC14L5 SEC61G SEH1L SEMA6A SENP2 SEPHS1 SEPHS2 SERPINB9 SERPINE1 SFTPD SH2B2 SH2D5 SHC3 SHCBP1L SHISA5 SHISAL2A SHOC1 SHOX SHPK SIGLEC11 SIRT1 SKA3 SLC12A3 SLC16A10 SLC16A3 SLC16A9 SLC17A7 SLC23A2 SLC25A16 SLC25A29 SLC25A33 SLC25A35 SLC25A39 SLC25A47 SLC25A5 SLC2A5 SLC30A2 SLC35F2 SLC35F6 SLC39A10 SLC45A4 SLC47A1 SLC52A1 SLC52A3 SLC5A5 SLC66A2 SLC66A3 SLC68A1 SLC6A3 SLC6A6 SLC6A8 SLC7A3 SLC8A2 SLC8B1 SLCO4A1 SLCO4C1 SLCO5A1 SLIRP SLX1B SLX9 SMAGP SNCB SNRPA1 SNRPB SNRPC SNRPD3 SNRPF SNRPG SNX2 SNX24 SNX5 SOWAHD SOX15 SOX2 SP8 SPATA22 SPATA31D1 SPATS1 SPHK1 SPIC SPINK2 SPMAP2 SPMIP9 SPSB2 SPZ1 SREBF1 SRM SRMS SSBP1 SSU72 SSX2 ST8SIA5 ST8SIA6 STAG3 STAR STC2 STEAP1 STIL STK10 STOM SUCLA2 SULT1A3 SULT4A1 SUN3 SURF2 SURF6 SUSD2 SUSD3 SV2C SYCP2L SYCP3 SYN2 SYN3 SYNGR3 SYT12 SYT2 TAF13 TAF4B TAF7L TALDO1 TARS1 TBC1D23 TBC1D7 TBCD TBPL2 TCEA1 TCERG1L TCF15 TCF7 TCL1B TCOF1 TDRD1 TDRD10 TDRD6 TDRD9 TEAD4 TENT5B TERF1 TERT TET1 TEX11 TEX13B TEX14 TEX19 TFAP2C TFB1M TFCP2L1 TFDP2 TGM7 TGS1 THOC5 TICRR TIGAR TIMM10 TIMM50 TIMM8A TIMP4 TJP2 TKT TM4SF19 TMC1 TMC7 TMEM154 TMEM160 TMEM171 TMEM31 TMEM52 TMEM74 TNFRSF8 TNFSF9 TNNT1 TOMM22 TOMM40 TOMM7 TOP1MT TPD52 TPO TPRX1 TPST2 TRIB3 TRIM16 TRIM43 TRIM49 TRIM51 TRIM54 TRIM58 TRIM60 TRIM61 TRIML2 TRMT1 TRNP1 TRPM2 TRPM6 TSACC TSBP1 TSGA10IP TSKS TSLIG1 TTLL12 TUBA1C TUBA3D TUBB4A TULP2 TXN TXNDC12 TXNRD1 UBAP2 UBASH3B UBE2C UBE2S UBE2T UBIAD1 UBXN8 UCHL3 UGP2 UGT3A2 ULBP1 ULBP2 UMODL1 UMPS UNC13A UNG UPP1 UQCRH UQCRHL USP28 USP29 USP32 USP44 USP6 UTF1 UTP6 UTS2R VAT1 VCY VENTX VGF VSIG10 VSNL1 WARS1 WDHD1 WDR4 WDR44 WDR55 WDR62 WDR74 WDR87 WDR97 WIPF3 WNT3 YARS1 YIPF4 YRDC ZAN ZAR1 ZBTB2 ZBTB32 ZDHHC19 ZFP42 ZFP57 ZGRF1 ZNF100 ZNF138 ZNF157 ZNF165 ZNF208 ZNF215 ZNF257 ZNF273 ZNF296 ZNF398 ZNF483 ZNF486 ZNF490 ZNF492 ZNF525 ZNF534 ZNF541 ZNF560 ZNF57 ZNF578 ZNF589 ZNF593 ZNF600 ZNF675 ZNF676 ZNF682 ZNF695 ZNF696 ZNF716 ZNF878 ZNF90 ZSCAN10 ZSCAN2 ZSCAN4 ZSWIM3 ZYG11A

Column: NIHMS977848-supplement-6.xlsx-PureEmbryonal_to_NonSemOREmbry-Unnamed_57
Caption: we defined a ranked series of miRNAs that distinguish seminoma, EC, and other NSGCTs (**Table S5**)
Genes (1182): A4GALT AARS2 AASS ABCB8 ABCG2 ABHD12B ACBD7 ACER2 ACHE ACOT4 ACOT7 ACOT8 ACOXL ACP3 ACSBG2 ACSL6 ACTL8 ADAD2 ADD2 ADGRG2 ADORA2A ADORA2B ADRA2C ADTRP AEN AFG1L AGL AHCYL2 AIRE AK4 AKAP1 AKIRIN1 ALDOA ALDOC ALG6 ALOX12 ALPG ALPL ALPP ALYREF AMZ1 ANK1 ANKRD2 ANKRD24 ANKRD35 ANKRD55 AP1S1 AP2B1 APOBEC3D APOBEC3F APOBEC3G AQP9 ARFGEF1 ARGFX ARHGAP8 ARHGDIG ARHGEF16 ARPC1B ARRB1 ARRDC2 ARSL ARX ASH2L ASIC3 ASNS ASPHD1 ASRGL1 ATAD3A ATAD3B ATAD3C ATG3 ATG5 ATG9B ATIC ATP12A ATP5MC1 ATP5MF ATP5PD ATP6V0A4 ATP6V0B ATXN7L1 AURKAIP1 AVP B3GNT7 B4GALNT2 BARX1 BATF3 BBC3 BCAT1 BCL2A1 BDNF BEND3 BEND4 BFSP2 BHLHE23 BHMT BHMT2 BIK BNIP3 BOLA2 BOP1 BRCA1 BRDT BRIX1 BRWD3 BSG BSND BTBD18 BTLA BUD23 C10orf95 C12orf60 C1QBP C2 C2CD4C C2CD5 C5orf47 C5orf58 C7orf57 C9orf40 C9orf43 C9orf85 CABYR CACNA1B CALR3 CAMKV CAMP CARD11 CARMIL2 CASQ1 CATSPER3 CATSPERG CATSPERT CATSPERZ CBFA2T2 CBR3 CBS CCDC172 CCDC62 CCDC63 CCL24 CCL26 CCL8 CCNA1 CCNB1 CCNP CCPG1 CCR8 CCT3 CCT5 CD1D CD300LB CD320 CD9 CDA CDC25A CDC6 CDCA7L CDHR1 CDK5 CDK7 CDKL4 CDT1 CEACAM1 CEBPZ CENPA CENPP CETN3 CFAP251 CFAP95 CGAS CHAC1 CHCHD2 CHCHD3 CHCHD4 CHEK2 CHI3L2 CHRM5 CHRNB3 CHRNB4 CHRNE CHST12 CHST4 CHST7 CHST8 CKMT1A CKMT1B CKS1B CKS2 CLC CLCN1 CLEC12B CLEC2L CLEC4G CLEC7A CLEC9A CLPB CMSS1 CNIH4 CNR2 COA7 COL20A1 COX4I1 COX5A COX5B COX6A1 COX6C COX7A1 COX7A2 COX7B COX7C COX8C CPNE7 CPNE9 CR1L CRHR1 CRIP1 CRYBA4 CRYBB1 CRYGB CSF2RA CSH1 CSH2 CTH CTPS1 CTRL CYCS CYP2B6 CYP2S1 DCAF12L1 DCAF4 DCPH1 DCTN5 DCXR DDIT3 DDT DDX25 DDX31 DDX39A DDX4 DDX43 DENND3 DEPTOR DESI1 DFFA DHX37 DIAPH2 DLG3 DLGAP3 DLGAP5 DLL3 DMRTB1 DNAAF11 DNAJA4 DNAJB6 DNAJC15 DNAJC2 DNAJC25 DNAJC5G DND1 DNMT3B DNMT3L DNTT DOC2A DOCK6 DPF1 DPH6 DPPA2 DPPA3 DPPA4 DPPA5 DRAXIN DSCC1 DUSP16 DUSP5 DYSF EBNA1BP2 EBPL ECE2 ECPAS EFCAB10 EFR3B EGR4 EID3 EIF3B EIF3C EIF3K EIF4A1 EIF5A ELOC ELOVL3 EMC6 EMG1 EN1 ENO1 ENPP1 EPHA8 EPHB4 EPHX3 EPPK1 ERCC6L ERICH5 ERRFI1 ESCO1 ESRP1 ESRRB ESX1 ETV4 EVPLL EXD1 EXOSC5 F11R F12 F2RL1 FABP5 FADS3 FAF1 FAM131B FAM133A FAM151A FAM162B FAM228A FAM9C FASTKD4 FBP1 FBXO36 FCER2 FCGBP FCHO1 FDXR FGD4 FGF19 FGF4 FGFR4 FIBCD1 FKBP4 FKBP6 FLAD1 FLVCR1 FNDC11 FOSL1 FOXB2 FOXD3 FOXE3 FOXH1 FOXR1 FPR2 FRAT1 FRAT2 FTHL17 FXN FXYD4 FXYD5 G6PC3 GABARAPL1 GABRB3 GABRQ GAD2 GADD45GIP1 GAL GALNT6 GALR2 GARIN1B GARIN5A GAS7 GBX2 GCAT GCGR GCH1 GCM1 GCNA GCNT2 GDF3 GDPD2 GEMIN6 GFPT1 GFRA3 GH1 GINS3 GIP GJA10 GJB7 GK GK3 GLB1L3 GLDC GLS2 GLUD1 GNL2 GNPTAB GP5 GPR160 GPR19 GPR3 GPRC5A GPRC6A GPX2 GRB7 GRIP2 GRK3 GRM4 GRPEL1 GSG1 GTPBP8 GTSF1 GUCA1A H2AC16 H2AC17 H2BC11 H2BC12 H2BC18 H3C4 H3C8 H4C8 HAP1 HBA2 HCAR1 HCCS HCN2 HDGFL1 HELLS HENMT1 HERC5 HES2 HESX1 HHLA1 HK1 HMGA1 HMGB3 HMX1 HNRNPAB HORMAD1 HPDL HPRT1 HRK HSBP1L1 HSF5 HSPA4 HSPA9 HSPE1 HTR1D HTR3A HUS1 HUS1B HYAL4 HYKK HYOU1 HYPK ICOSLG IFITM1 IFITM3 IFRD1 IL12B IL13RA2 IL15 IL23A IL32 IL6 IL6R ILRUN IMPA2 INA INPP5D INTS8 IQGAP2 IQSEC2 IRX4 ISCA1 ISM2 ISOC2 ITGAX JADE2 JARID2 JPT1 KASH5 KAT7 KATNB1 KBTBD8 KCNA7 KCNC4 KCNG2 KCNG3 KCNK13 KCNK4 KDM7A KGD4 KHDC1L KHDC3L KIF17 KLF17 KLF4 KLHL35 KLK13 KLK2 KLK8 KLRG2 KNG1 KPNA2 KRT18 KTI12 L1TD1 LARGE2 LARP1B LCP1 LDHA LDHB LDHD LDLRAP1 LHFPL4 LHX3 LILRA3 LILRA5 LILRB2 LILRB3 LIM2 LIN28B LOXHD1 LPCAT4 LRP4 LRPPRC LRRC34 LRRC47 LRRC56 LRRC59 LRRC69 LRRIQ4 LRWD1 LSM12 LSMEM2 LURAP1 LUZP4 LY6K LYAR LYPD5 M1AP MAD2L2 MAFA MAGOH MAN1C1 MANEAL MAP3K15 MAP4K1 MATK MBD3L2 MCM4 MCUB MDH2 MED15 MEIOB MELTF MFSD2A MFSD2B MICB MIF MIIP MKRN1 MLKL MLN MLNR MMP24 MNMIP1 MOG MOSPD1 MPV17L2 MRM1 MRPL12 MRPL15 MRPL16 MRPL18 MRPL20 MRPL37 MRPL39 MRPL41 MRPL58 MRPS12 MRPS15 MRPS17 MRPS23 MRPS24 MRPS30 MRPS5 MRS2 MRTO4 MSH2 MSH6 MSTO1 MT1A MT1E MT1F MT1G MT1H MT1M MT1X MT2A MTFR1 MTFR2 MTHFD1 MTHFD2 MTIF2 MTM1 MTOR MUC4 MYBBP1A MYBL2 MYCN MYH13 MYH7B MYO1G N4BP3 NAA11 NACAD NACC1 NANOG NANOGNB NANS NASP NAT16 NATD1 NCEH1 NDUFA12 NDUFA6 NDUFA8 NDUFAB1 NDUFAF4 NDUFB9 NDUFS5 NDUFS6 NDUFV2 NEFH NF2 NFE2 NFE2L3 NFKB2 NGB NGEF NHP2 NINJ2 NIT2 NLRP10 NLRP11 NLRP12 NLRP2 NLRP4 NLRP7 NME1 NME2 NMI NMRK2 NOBOX NOC2L NOC4L NOCT NODAL NOL7 NOP16 NOP2 NOP56 NOP58 NOPCHAP1 NOS1 NPAS1 NPM1 NPTX2 NR4A3 NR5A1 NR5A2 NRIP3 NRN1L NRROS NSMAF NSUN5 NTMT1 NUDC NUDT1 NUDT15 NUTM1 NUTM2F NUTM2G NYX OAT OAZ3 OBP2B OGDHL OIP5 OLAH OOEP OR1E1 OR2B6 OR3A3 ORAI1 ORC1 OTOA OTUD1 OTUD6A OXT PABPC1L2B PAGE2B PAPOLB PARN PARP1 PBX4 PCDHA13 PCED1B PCSK1 PCSK5 PDCD2L PDCL2 PDCL3 PDE1B PDE6G PDGFA PDPN PFDN4 PFKP PFN1 PGAM1 PGAM4 PGD PGK1 PGM2 PHB1 PHC1 PHKA1 PHLDA2 PHLDA3 PHOSPHO1 PIF1 PIM2 PINX1 PIPOX PITPNC1 PITPNM2 PIWIL1 PIWIL3 PKD1L1 PKD1L2 PLA2G10 PLA2G4F PLAC8L1 PLAU PLBD1 PLEKHA8 PLK3 PLK5 PLLP PMAIP1 PNLDC1 PNP PNPLA5 POLR2F POLR3G POLR3K POMC POP7 POU3F1 POU5F1 POU5F1B PPA1 PPARGC1B PPIA PPIH PPM1N PPP1R14A PPP1R2C PQBP1 PRAMEF1 PRAMEF11 PRAMEF12 PRAMEF2 PRAMEF20 PRAMEF4 PRAMEF6 PRAMEF8 PRB3 PRDM13 PRDM14 PRDM7 PRDM9 PRDX1 PRELID1 PRKACG PRKCG PROCR PRODH PRPS2 PRPSAP1 PRR13 PRR19 PRR35 PRSS21 PRSS41 PRUNE2 PSAT1 PSEN2 PSMA5 PSMB2 PSMB3 PSMB6 PSMC4 PSMD12 PSORS1C2 PSTK PTCH2 PTCRA PTDSS2 PTPN12 PTPN2 PTPRN PTPRR PTRH2 PUM3 PUS1 PYGB PYGL PYY QRICH2 RAB15 RAB19 RAB3B RAD21L1 RAD51 RAD54L RANBP1 RAP1GAP2 RASD1 RASGEF1A RASGRF2 RASGRP2 RASGRP4 RASL10A RASL11A RBM15 RBM28 RBMXL2 RBPJ RBPMS RBPMS2 RCC1 RCC2 RELL2 RENBP RESF1 RGCC RGS10 RHEBL1 RHOXF1 RIDA RMND1 RMND5B RNASE10 RNASEH1 RND2 RNF125 RNF138 RNF17 RNF19B RNF44 RPF2 RPGRIP1 RPL10L RPL12 RPL26L1 RPL36A RPL38 RPL3L RPL8 RPP25 RPP40 RPS14 RPSA RRAD RRAS2 RRM2B RRP12 RRS1 RSKR RTBDN RTP3 RYR1 S100P SAT1 SCN4A SCNN1A SDHB SDS SEC14L5 SEC61G SEH1L SEMA6A SENP2 SEPHS1 SEPHS2 SERPINB9 SERPINE1 SFTPD SH2B2 SH2D5 SHC3 SHCBP1L SHISA5 SHISAL2A SHOC1 SHOX SHPK SIGLEC11 SIRT1 SKA3 SLC12A3 SLC16A10 SLC16A3 SLC16A9 SLC17A7 SLC23A2 SLC25A16 SLC25A29 SLC25A33 SLC25A35 SLC25A39 SLC25A47 SLC25A5 SLC2A5 SLC30A2 SLC35F2 SLC35F6 SLC39A10 SLC45A4 SLC47A1 SLC52A1 SLC52A3 SLC5A5 SLC66A2 SLC66A3 SLC68A1 SLC6A3 SLC6A6 SLC6A8 SLC7A3 SLC8A2 SLC8B1 SLCO4A1 SLCO4C1 SLCO5A1 SLIRP SLX1B SLX9 SMAGP SNCB SNRPA1 SNRPB SNRPC SNRPD3 SNRPF SNRPG SNX2 SNX24 SNX5 SOWAHD SOX15 SOX2 SP8 SPATA22 SPATA31D1 SPATS1 SPHK1 SPIC SPINK2 SPMAP2 SPMIP9 SPSB2 SPZ1 SREBF1 SRM SRMS SSBP1 SSU72 SSX2 ST8SIA5 ST8SIA6 STAG3 STAR STC2 STEAP1 STIL STK10 STOM SUCLA2 SULT1A3 SULT4A1 SUN3 SURF2 SURF6 SUSD2 SUSD3 SV2C SYCP2L SYCP3 SYN2 SYN3 SYNGR3 SYT12 SYT2 TAF13 TAF4B TAF7L TALDO1 TARS1 TBC1D23 TBC1D7 TBCD TBPL2 TCEA1 TCERG1L TCF15 TCF7 TCL1B TCOF1 TDRD1 TDRD10 TDRD6 TDRD9 TEAD4 TENT5B TERF1 TERT TET1 TEX11 TEX13B TEX14 TEX19 TFAP2C TFB1M TFCP2L1 TFDP2 TGM7 TGS1 THOC5 TICRR TIGAR TIMM10 TIMM50 TIMM8A TIMP4 TJP2 TKT TM4SF19 TMC1 TMC7 TMEM154 TMEM160 TMEM171 TMEM31 TMEM52 TMEM74 TNFRSF8 TNFSF9 TNNT1 TOMM22 TOMM40 TOMM7 TOP1MT TPD52 TPO TPRX1 TPST2 TRIB3 TRIM16 TRIM43 TRIM49 TRIM51 TRIM54 TRIM58 TRIM60 TRIM61 TRIML2 TRMT1 TRNP1 TRPM2 TRPM6 TSACC TSBP1 TSGA10IP TSKS TSLIG1 TTLL12 TUBA1C TUBA3D TUBB4A TULP2 TXN TXNDC12 TXNRD1 UBAP2 UBASH3B UBE2C UBE2S UBE2T UBIAD1 UBXN8 UCHL3 UGP2 UGT3A2 ULBP1 ULBP2 UMODL1 UMPS UNC13A UNG UPP1 UQCRH UQCRHL USP28 USP29 USP32 USP44 USP6 UTF1 UTP6 UTS2R VAT1 VCY VENTX VGF VSIG10 VSNL1 WARS1 WDHD1 WDR4 WDR44 WDR55 WDR62 WDR74 WDR87 WDR97 WIPF3 WNT3 YARS1 YIPF4 YRDC ZAN ZAR1 ZBTB2 ZBTB32 ZDHHC19 ZFP42 ZFP57 ZGRF1 ZNF100 ZNF138 ZNF157 ZNF165 ZNF208 ZNF215 ZNF257 ZNF273 ZNF296 ZNF398 ZNF483 ZNF486 ZNF490 ZNF492 ZNF525 ZNF534 ZNF541 ZNF560 ZNF57 ZNF578 ZNF589 ZNF593 ZNF600 ZNF675 ZNF676 ZNF682 ZNF695 ZNF696 ZNF716 ZNF878 ZNF90 ZSCAN10 ZSCAN2 ZSCAN4 ZSWIM3 ZYG11A

Column: NIHMS977848-supplement-6.xlsx-PureEmbryonal_to_NonSemOREmbry-Unnamed_161
Caption: we defined a ranked series of miRNAs that distinguish seminoma, EC, and other NSGCTs (**Table S5**)
Genes (1182): A4GALT AARS2 AASS ABCB8 ABCG2 ABHD12B ACBD7 ACER2 ACHE ACOT4 ACOT7 ACOT8 ACOXL ACP3 ACSBG2 ACSL6 ACTL8 ADAD2 ADD2 ADGRG2 ADORA2A ADORA2B ADRA2C ADTRP AEN AFG1L AGL AHCYL2 AIRE AK4 AKAP1 AKIRIN1 ALDOA ALDOC ALG6 ALOX12 ALPG ALPL ALPP ALYREF AMZ1 ANK1 ANKRD2 ANKRD24 ANKRD35 ANKRD55 AP1S1 AP2B1 APOBEC3D APOBEC3F APOBEC3G AQP9 ARFGEF1 ARGFX ARHGAP8 ARHGDIG ARHGEF16 ARPC1B ARRB1 ARRDC2 ARSL ARX ASH2L ASIC3 ASNS ASPHD1 ASRGL1 ATAD3A ATAD3B ATAD3C ATG3 ATG5 ATG9B ATIC ATP12A ATP5MC1 ATP5MF ATP5PD ATP6V0A4 ATP6V0B ATXN7L1 AURKAIP1 AVP B3GNT7 B4GALNT2 BARX1 BATF3 BBC3 BCAT1 BCL2A1 BDNF BEND3 BEND4 BFSP2 BHLHE23 BHMT BHMT2 BIK BNIP3 BOLA2 BOP1 BRCA1 BRDT BRIX1 BRWD3 BSG BSND BTBD18 BTLA BUD23 C10orf95 C12orf60 C1QBP C2CD4C C2CD5 C5orf47 C5orf58 C6 C7orf57 C9orf40 C9orf43 C9orf85 CABYR CACNA1B CALR3 CAMKV CAMP CARD11 CARMIL2 CASQ1 CATSPER3 CATSPERG CATSPERT CATSPERZ CBFA2T2 CBR3 CBS CCDC172 CCDC62 CCDC63 CCL24 CCL26 CCL8 CCNA1 CCNB1 CCNP CCPG1 CCR8 CCT3 CCT5 CD1D CD300LB CD320 CD9 CDA CDC25A CDC6 CDCA7L CDHR1 CDK5 CDK7 CDKL4 CDT1 CEACAM1 CEBPZ CENPA CENPP CETN3 CFAP251 CFAP95 CGAS CHAC1 CHCHD2 CHCHD3 CHCHD4 CHEK2 CHI3L2 CHRM5 CHRNB3 CHRNB4 CHRNE CHST12 CHST4 CHST7 CHST8 CKMT1A CKMT1B CKS1B CKS2 CLC CLCN1 CLEC12B CLEC2L CLEC4G CLEC7A CLEC9A CLPB CMSS1 CNIH4 CNR2 COA7 COL20A1 COX4I1 COX5A COX5B COX6A1 COX6C COX7A1 COX7A2 COX7B COX7C COX8C CPNE7 CPNE9 CR1L CRHR1 CRIP1 CRYBA4 CRYBB1 CRYGB CSF2RA CSH1 CSH2 CTH CTPS1 CTRL CYCS CYP2B6 CYP2S1 DCAF12L1 DCAF4 DCPH1 DCTN5 DCXR DDIT3 DDT DDX25 DDX31 DDX39A DDX4 DDX43 DENND3 DEPTOR DESI1 DFFA DHX37 DIAPH2 DLG3 DLGAP3 DLGAP5 DLL3 DMRTB1 DNAAF11 DNAJA4 DNAJB6 DNAJC15 DNAJC2 DNAJC25 DNAJC5G DND1 DNMT3B DNMT3L DNTT DOC2A DOCK6 DPF1 DPH6 DPPA2 DPPA3 DPPA4 DPPA5 DRAXIN DSCC1 DUSP16 DUSP5 DYSF EBNA1BP2 EBPL ECE2 ECPAS EFCAB10 EFR3B EGR4 EID3 EIF3B EIF3C EIF3K EIF4A1 EIF5A ELOC ELOVL3 EMC6 EMG1 EN1 ENO1 ENPP1 EPHA8 EPHB4 EPHX3 EPPK1 ERCC6L ERICH5 ERRFI1 ESCO1 ESRP1 ESRRB ESX1 ETV4 EVPLL EXD1 EXOSC5 F11R F12 F2RL1 FABP5 FADS3 FAF1 FAM131B FAM133A FAM151A FAM162B FAM228A FAM9C FASTKD4 FBP1 FBXO36 FCER2 FCGBP FCHO1 FDXR FGD4 FGF19 FGF4 FGFR4 FIBCD1 FKBP4 FKBP6 FLAD1 FLVCR1 FNDC11 FOSL1 FOXB2 FOXD3 FOXE3 FOXH1 FOXR1 FPR2 FRAT1 FRAT2 FTHL17 FXN FXYD4 FXYD5 G6PC3 GABARAPL1 GABRB3 GABRQ GAD2 GADD45GIP1 GAL GALNT6 GALR2 GARIN1B GARIN5A GAS7 GBX2 GCAT GCGR GCH1 GCM1 GCNA GCNT2 GDF3 GDPD2 GEMIN6 GFPT1 GFRA3 GH1 GINS3 GIP GJA10 GJB7 GK GK3 GLB1L3 GLDC GLS2 GLUD1 GNL2 GNPTAB GP5 GPR160 GPR19 GPR3 GPRC5A GPRC6A GPX2 GRB7 GRIP2 GRK3 GRM4 GRPEL1 GSG1 GTPBP8 GTSF1 GUCA1A H2AC16 H2AC17 H2BC11 H2BC12 H2BC18 H3C4 H3C8 H4C8 HAP1 HBA2 HCAR1 HCCS HCN2 HDGFL1 HELLS HENMT1 HERC5 HES2 HESX1 HHLA1 HK1 HMGA1 HMGB3 HMX1 HNRNPAB HORMAD1 HPDL HPRT1 HRK HSBP1L1 HSF5 HSPA4 HSPA9 HSPE1 HTR1D HTR3A HUS1 HUS1B HYAL4 HYKK HYOU1 HYPK ICOSLG IFITM1 IFITM3 IFRD1 IL12B IL13RA2 IL15 IL23A IL32 IL6 IL6R ILRUN IMPA2 INA INPP5D INTS8 IQGAP2 IQSEC2 IRX4 ISCA1 ISM2 ISOC2 ITGAX JADE2 JARID2 JPT1 KASH5 KAT7 KATNB1 KBTBD8 KCNA7 KCNC4 KCNG2 KCNG3 KCNK13 KCNK4 KDM7A KGD4 KHDC1L KHDC3L KIF17 KLF17 KLF4 KLHL35 KLK13 KLK2 KLK8 KLRG2 KNG1 KPNA2 KRT18 KTI12 L1TD1 LARGE2 LARP1B LCP1 LDHA LDHB LDHD LDLRAP1 LHFPL4 LHX3 LILRA3 LILRA5 LILRB2 LILRB3 LIM2 LIN28B LOXHD1 LPCAT4 LRP4 LRPPRC LRRC34 LRRC47 LRRC56 LRRC59 LRRC69 LRRIQ4 LRWD1 LSM12 LSMEM2 LURAP1 LUZP4 LY6K LYAR LYPD5 M1AP MAD2L2 MAFA MAGOH MAN1C1 MANEAL MAP3K15 MAP4K1 MATK MBD3L2 MCM4 MCUB MDH2 MED15 MEIOB MELTF MFSD2A MFSD2B MICB MIF MIIP MKRN1 MLKL MLN MLNR MMP24 MNMIP1 MOG MOSPD1 MPV17L2 MRM1 MRPL12 MRPL15 MRPL16 MRPL18 MRPL20 MRPL37 MRPL39 MRPL41 MRPL58 MRPS12 MRPS15 MRPS17 MRPS23 MRPS24 MRPS30 MRPS5 MRS2 MRTO4 MSH2 MSH6 MSTO1 MT1A MT1E MT1F MT1G MT1H MT1M MT1X MT2A MTFR1 MTFR2 MTHFD1 MTHFD2 MTIF2 MTM1 MTOR MUC4 MYBBP1A MYBL2 MYCN MYH13 MYH7B MYO1G N4BP3 NAA11 NACAD NACC1 NANOG NANOGNB NANS NASP NAT16 NATD1 NCEH1 NDUFA12 NDUFA6 NDUFA8 NDUFAB1 NDUFAF4 NDUFB9 NDUFS5 NDUFS6 NDUFV2 NEFH NF2 NFE2 NFE2L3 NFKB2 NGB NGEF NHP2 NINJ2 NIT2 NLRP10 NLRP11 NLRP12 NLRP2 NLRP4 NLRP7 NME1 NME2 NMI NMRK2 NOBOX NOC2L NOC4L NOCT NODAL NOL7 NOP16 NOP2 NOP56 NOP58 NOPCHAP1 NOS1 NPAS1 NPM1 NPTX2 NR4A3 NR5A1 NR5A2 NRIP3 NRN1L NRROS NSMAF NSUN5 NTMT1 NUDC NUDT1 NUDT15 NUTM1 NUTM2F NUTM2G NYX OAT OAZ3 OBP2B OGDHL OIP5 OLAH OOEP OR1E1 OR2B6 OR3A3 ORAI1 ORC1 OTOA OTUD1 OTUD6A OXT PABPC1L2B PAGE2B PAPOLB PARN PARP1 PBX4 PCDHA13 PCED1B PCSK1 PCSK5 PDCD2L PDCL2 PDCL3 PDE1B PDE6G PDGFA PDPN PFDN4 PFKP PFN1 PGAM1 PGAM4 PGD PGK1 PGM2 PHB1 PHC1 PHKA1 PHLDA2 PHLDA3 PHOSPHO1 PIF1 PIM2 PINX1 PIPOX PITPNC1 PITPNM2 PIWIL1 PIWIL3 PKD1L1 PKD1L2 PLA2G10 PLA2G4F PLAC8L1 PLAU PLBD1 PLEKHA8 PLK3 PLK5 PLLP PMAIP1 PNLDC1 PNP PNPLA5 POLR2F POLR3G POLR3K POMC POP7 POU3F1 POU5F1 POU5F1B PPA1 PPARGC1B PPIA PPIH PPM1N PPP1R14A PPP1R2C PQBP1 PRAMEF1 PRAMEF11 PRAMEF12 PRAMEF2 PRAMEF20 PRAMEF4 PRAMEF6 PRAMEF8 PRB3 PRDM13 PRDM14 PRDM7 PRDM9 PRDX1 PRELID1 PRKACG PRKCG PROCR PRODH PRPS2 PRPSAP1 PRR13 PRR19 PRR35 PRSS21 PRSS41 PRUNE2 PSAT1 PSEN2 PSMA5 PSMB2 PSMB3 PSMB6 PSMC4 PSMD12 PSORS1C2 PSTK PTCH2 PTCRA PTDSS2 PTPN12 PTPN2 PTPRN PTPRR PTRH2 PUM3 PUS1 PYGB PYGL PYY QRICH2 RAB15 RAB19 RAB3B RAD21L1 RAD51 RAD54L RANBP1 RAP1GAP2 RASD1 RASGEF1A RASGRF2 RASGRP2 RASGRP4 RASL10A RASL11A RBM15 RBM28 RBMXL2 RBPJ RBPMS RBPMS2 RCC1 RCC2 RELL2 RENBP RESF1 RGCC RGS10 RHEBL1 RHOXF1 RIDA RMND1 RMND5B RNASE10 RNASEH1 RND2 RNF125 RNF138 RNF17 RNF19B RNF44 RPF2 RPGRIP1 RPL10L RPL12 RPL26L1 RPL36A RPL38 RPL3L RPL8 RPP25 RPP40 RPS14 RPSA RRAD RRAS2 RRM2B RRP12 RRS1 RSKR RTBDN RTP3 RYR1 S100P SAT1 SCN4A SCNN1A SDHB SDS SEC14L5 SEC61G SEH1L SEMA6A SENP2 SEPHS1 SEPHS2 SERPINB9 SERPINE1 SFTPD SH2B2 SH2D5 SHC3 SHCBP1L SHISA5 SHISAL2A SHOC1 SHOX SHPK SIGLEC11 SIRT1 SKA3 SLC12A3 SLC16A10 SLC16A3 SLC16A9 SLC17A7 SLC23A2 SLC25A16 SLC25A29 SLC25A33 SLC25A35 SLC25A39 SLC25A47 SLC25A5 SLC2A5 SLC30A2 SLC35F2 SLC35F6 SLC39A10 SLC45A4 SLC47A1 SLC52A1 SLC52A3 SLC5A5 SLC66A2 SLC66A3 SLC68A1 SLC6A3 SLC6A6 SLC6A8 SLC7A3 SLC8A2 SLC8B1 SLCO4A1 SLCO4C1 SLCO5A1 SLIRP SLX1B SLX9 SMAGP SNCB SNRPA1 SNRPB SNRPC SNRPD3 SNRPF SNRPG SNX2 SNX24 SNX5 SOWAHD SOX15 SOX2 SP8 SPATA22 SPATA31D1 SPATS1 SPHK1 SPIC SPINK2 SPMAP2 SPMIP9 SPSB2 SPZ1 SREBF1 SRM SRMS SSBP1 SSU72 SSX2 ST8SIA5 ST8SIA6 STAG3 STAR STC2 STEAP1 STIL STK10 STOM SUCLA2 SULT1A3 SULT4A1 SUN3 SURF2 SURF6 SUSD2 SUSD3 SV2C SYCP2L SYCP3 SYN2 SYN3 SYNGR3 SYT12 SYT2 TAF13 TAF4B TAF7L TALDO1 TARS1 TBC1D23 TBC1D7 TBCD TBPL2 TCEA1 TCERG1L TCF15 TCF7 TCL1B TCOF1 TDRD1 TDRD10 TDRD6 TDRD9 TEAD4 TENT5B TERF1 TERT TET1 TEX11 TEX13B TEX14 TEX19 TFAP2C TFB1M TFCP2L1 TFDP2 TGM7 TGS1 THOC5 TICRR TIGAR TIMM10 TIMM50 TIMM8A TIMP4 TJP2 TKT TM4SF19 TMC1 TMC7 TMEM154 TMEM160 TMEM171 TMEM31 TMEM52 TMEM74 TNFRSF8 TNFSF9 TNNT1 TOMM22 TOMM40 TOMM7 TOP1MT TPD52 TPO TPRX1 TPST2 TRIB3 TRIM16 TRIM43 TRIM49 TRIM51 TRIM54 TRIM58 TRIM60 TRIM61 TRIML2 TRMT1 TRNP1 TRPM2 TRPM6 TSACC TSBP1 TSGA10IP TSKS TSLIG1 TTLL12 TUBA1C TUBA3D TUBB4A TULP2 TXN TXNDC12 TXNRD1 UBAP2 UBASH3B UBE2C UBE2S UBE2T UBIAD1 UBXN8 UCHL3 UGP2 UGT3A2 ULBP1 ULBP2 UMODL1 UMPS UNC13A UNG UPP1 UQCRH UQCRHL USP28 USP29 USP32 USP44 USP6 UTF1 UTP6 UTS2R VAT1 VCY VENTX VGF VSIG10 VSNL1 WARS1 WDHD1 WDR4 WDR44 WDR55 WDR62 WDR74 WDR87 WDR97 WIPF3 WNT3 YARS1 YIPF4 YRDC ZAN ZAR1 ZBTB2 ZBTB32 ZDHHC19 ZFP42 ZFP57 ZGRF1 ZNF100 ZNF138 ZNF157 ZNF165 ZNF208 ZNF215 ZNF257 ZNF273 ZNF296 ZNF398 ZNF483 ZNF486 ZNF490 ZNF492 ZNF525 ZNF534 ZNF541 ZNF560 ZNF57 ZNF578 ZNF589 ZNF593 ZNF600 ZNF675 ZNF676 ZNF682 ZNF695 ZNF696 ZNF716 ZNF878 ZNF90 ZSCAN10 ZSCAN2 ZSCAN4 ZSWIM3 ZYG11A
